Paper: PMC11599738
Gene lists read by software from the paper's tables and supplementary files (Rummagene). Names were converted to human gene symbols, whatever the organism studied; row order is not kept.

Column: fmolb-11-1476631.nxml-TABLE_1-Gene_name
Genes (13): ACSL4 CP FTH1 FTL GPX4 GSS PCBP1 PCBP2 PRNP SLC3A2 TF VDAC2 VDAC3
